Paper: PMC5897983
Gene lists read by software from the paper's tables and supplementary files (Rummagene). Names were converted to human gene symbols, whatever the organism studied; row order is not kept.

Column: 40659_2018_Article_158.nxml--Gene
Caption: The independent DFS prognostic genes in CC were explored in GSE17536 and GSE3958**2**  The potential disease-free survival independent prognostic gene for colon cancerPSFTA2LEMD1COMPKIF26BKLK10MMP11GRPTWIST1RGS16COL8A1TMEM37ARHGAP44
Genes (13): ARHGAP44 COL8A1 COMP GRP KIF26B KLK10 LEMD1 MMP11 OCA2 RGS16 SFTA2 TMEM37 TWIST1
